Paper: PMC8795972
Source: Rummagene, which extracts columns of genes from supplementary tables. Genes are given as human symbols even where the study used another organism, and not in the table's order.

Column: Table_3.xlsx-Sheet1-Table_S3_The_top100_genes_contained_in_PC1_and_PC2_corresponding_to_Figure_1E
Caption: Click here for additional data file
Genes (98): IFI44, PYCARD, CEBPD, CD163, OAZ1, LILRA5, MT2A, CAPG, VIM, S100A12, LST1, SRGN, LY6E, PLSCR1, S100A10, TYROBP, BLVRB, MCL1, VCAN, TYMP, ISG15, SLC11A1, FGL2, XAF1, SPI1, RNASE2, TALDO1, CST3, STXBP2, SERPINA1, PLBD1, ARPC1B, TMSB10, APOBEC3A, IRF7, ANXA5, S100A8, IFI35, IFIT3, BST2, COTL1, MNDA, TXN, TNFSF10, LGALS9, IFI6, MX2, S100A4, FGR, IFI44L, ISG20, MS4A6A, LGALS1, S100A6, IFITM1, IFITM3, PSAP, TAOK1, GAPDH, CD68, APLP2, IFI27, CD14, NCF1, GRN, CYBB, FTL, C1orf162, CTSS, FCN1, AIF1, IFI30, FOS, PGD, LYZ, CTSB, ACTB, IFNGR2, OAS1, TNFSF13B, EPSTI1, FPR1, TSPO, VSIR, SIGLEC1, VAMP5, S100A11, TIMP1, PLAC8, IFITM2, FCER1G, LILRB2, MX1, SAT1, CFD, ANXA2, CTSD, S100A9

Column: Table_3.xlsx-Sheet1-Unnamed_1
Caption: Click here for additional data file
Genes (93): TSPO, EHBP1L1, PGD, S100A4, SRM, NCF2, IFI30, LTA4H, S100A8, NRGN, TALDO1, BRI3, FOS, CTSB, AHNAK, NUP214, MT-CO1, S100A12, CTSD, HLA-DRB5, CRTAP, ITGAM, MACROH2A1, NCF1, GAPDH, CSTA, DYNLL1, CAPG, RPLP0, LST1, FCN1, MT-CO3, RASSF2, CEBPD, POU2F2, MS4A6A, EEF1A1, CFP, CSF3R, HMGB2, MT-CYB, ACTG1, MEF2C, HBB, LGALS3, MGST1, CD302, MNDA, IL1R2, OAZ1, SLC25A5, JCHAIN, TAOK1, FCGRT, CDA, FTL, MEGF9, S100A9, RPS18, MT-ND6, S100A10, FPR1, CST3, RNF130, VCAN, AP1S2, TXNL4A, RETN, SH3BGRL3, CYBB, VIM, COTL1, CTSS, TNFAIP2, TKT, HLA-DQA2, RPL41, ALDH2, PLBD1, LYZ, MT-ATP8, CD163, KCTD12, RAB32, MPEG1, GCA, ACTB, SPI1, RPS2, RBP7, CTSZ, CEBPB, MT-CO2
